Gene lists read by software from the paper's tables and supplementary files (Rummagene). Names were converted to human gene symbols, whatever the organism studied; row order is not kept.

Genes (20): ABCA1, ABCG5, ABCG8, APOA2, APOA5, APOB, APOC2, APOC3, APOE, CETP, EPHX2, GHR, ITIH4, LDLR, LDLRAP1, LPL, MTTP, PCSK9, PPP1R17, SCARB1
Column: jat-27-1288.nxml--Gene
Caption: (**Table 1**)  FH panel genesLDLRLPLAPOBLDLRAP1EPHX2PPP1R17GHRABCG5ABCG8APOEAPOC2ITIH4PCSK9CETPMTTPABCA1APOA5APOC3SCARB1APOA2

Paper: PMC7840166
